Gene lists read by software from the paper's tables and supplementary files (Rummagene). Names were converted to human gene symbols, whatever the organism studied; row order is not kept.

Genes (27): CAT DNAJC13 ASAP2 S100A8 CAP1 ITPR1 H2BC12 MNDA TALDO1 LRP11 DOK2 ALB HBD MYH9 MEGF11 KCNH8 MOGS FGB OR10J4 MYLK LTF PARP9 TLN1 GCC1 POTEF KRT1 SKAP2
Column: molecules-28-07880.nxml--Unnamed_3
Caption: Of those 68 peptides, 67 matched exactly one protein in the human protein database (**Table 2**)  Proteins associated to crosslinked peptides in Streck tube samplesUniprot IDSKAP2MYH9TLN1KRT1ALBACTG2H2BC12TALDO1CATNEXNMEGF11LTFITM2BAFG3L2H4C1-16IHHS100A8RAD50MNDAFGGRAB33AHBB

Genes (21): S100A8 MEGF11 CAT KRT1 LTF ALB NEXN H2BC12 MNDA ACTG2 TALDO1 HBB SKAP2 TLN1 ITM2B RAB33A FGG IHH MYH9 RAD50 AFG3L2
Column: molecules-28-07880.nxml--Unnamed_7

Paper: PMC10708122
